Source: Rummagene, which extracts columns of genes from supplementary tables. Genes are given as human symbols even where the study used another organism, and not in the table's order.

Genes (292): IFI44, FCER1G, NARF, PFKFB4, FBXO16, HPD, SLC36A1, ASNS, DENND6B, FARP1, HIP1, SEMA4D, CORO2A, PPARD, FAM162A, MLPH, B4GALT1, TCF7, TRIM35, CD53, PLEC, VEGFA, KDM3A, PPFIBP2, BTBD7, LGALS3, SIAH2, S100A8, SYK, CCL2, SRGN, FCAR, CENPH, GPT2, PDK1, DNAJC12, KCTD3, THEMIS2, TFRC, LSP1, RPS24, IFI30, PLAC8, CHRAC1, BIN1, CYTH4, PPCS, PHGDH, TRIB3, YOD1, PPFIA4, PPIF, IFI16, THBD, PADI2, FLNB, CD82, LMNB1, KCNQ5, SERINC2, CLEC5A, BATF, S100B, WDR54, SUPT5H, SESN2, TOR1A, CD300A, FCER2, LYZ, GLUL, SIDT2, GBE1, SNRNP48, SFXN2, RGS14, LILRA2, KLF9, MED15, RLF, RGL4, CDK6, RNASE6, MRPS9, ECE1, ZHX2, TUBE1, HILPDA, CENPE, ZNF395, RABEPK, ATP8B4, BNIP3, VLDLR, FANCE, TIMM17A, PHLDA2, FGL2, SLC7A5, AQR, LZTFL1, RNASE2, FGR, AKAP7, ATP9A, RNASE3, CHCHD6, BBS5, FCN1, BNIP3L, IFI6, DHRS3, GOLGA8H, TNS3, C8orf33, CCL3, LAT, PNRC1, TDRD7, ANKRD13D, MED13L, NPEPPS, TGFBR1, SMOX, MSRB1, VWA5A, HLA-DRB1, MPO, C5AR1, ARPC3, SLC12A7, CXCL8, EIF4E2, HSF2, CHI3L1, EPN1, CD83, SLC2A5, NR5A2, DNAAF2, BBC3, ZNF436, NTNG2, NHSL1, CDKN1B, NUP153, CD48, NACC2, COX7C, PARP14, S100A4, PATL1, COPS9, RABL6, DHRS9, RAD51AP1, ISG15, SLC25A20, GPR15LG, GYS1, PRKAR2A, GNG2, CD300C, MIA, ANKRD40, MCEMP1, HLA-DRA, TRIM71, GLO1, PSAT1, TPSAB1, DCTN1, SDC4, OLFML2B, BAMBI, IMPDH2, TSPOAP1, IRF7, CCL7, SLC38A2, TIGAR, DDIT4, CHAC1, C1orf162, HK3, ZC3H13, OSBPL11, SF3B1, TNF, FUCA1, ZMPSTE24, FAM234B, CTH, SUCNR1, LAMP5, CD81, HERC6, PEX11B, CYB561A3, IFT81, MNDA, LGALS1, MAFB, TNKS, FAP, FASTKD5, RCSD1, ZNF160, JUNB, PPME1, TYROBP, PPARGC1A, NQO1, PPBP, EMILIN1, SLPI, GNPTAB, CNOT12, B4GALNT3, ALDOC, OAS3, BICDL1, CENPF, BCL2A1, H2BC12, MMD, RBFOX2, TIFA, RSL24D1, STBD1, RNASE1, HSPA1A, PRX, PDE4B, TRIM22, HSPA6, KIR2DL4, STK17A, CAMP, PLEKHA8, IGFBP4, MVD, FABP6, HSDL1, ADGRE1, AATF, ARF4, IGF2BP3, HLA-DRB5, NDRG1, BHLHE40, HK2, HSPA8, SOCS1, AKT3, HPSE, FCMR, BCL6, AACS, FEM1C, RELB, ITGAX, IL22RA2, S100A9, ANPEP, EGLN1, NFIL3, TNFRSF10D, PHLDA1, CIRSR, CACNB4, NF1, CCND3, ZBED3, SRP14, NCF1, GRPEL2, CDT1, IFT57, ATF4, IRF8, CACNA2D3, HIRIP3, SLC2A3, ARL3, CCDC112, ITGB7, RPS17, ZNF189, SPP1, MYO10, CTSD
Column: 41467_2018_8076_MOESM6_ESM.xlsx-Dif_expressed_isoforms-Unnamed_1
Caption: with the aim of identifying alternatively spliced isoforms. This led to the identification of **3**  Supplementary Data 3

Genes (2348): ERI3, ACTR1A, PPCDC, LMO7, TGM5, SMC4, SKIL, PARP3, ZNF160, RASA4, PTPN3, SLC4A8, BRD8, CALM1, TFRC, CDC37, CLIC4, ZKSCAN8, CCR1, SRP19, PLEKHO1, VLDLR, BST2, BRD3OS, USP28, MAFG, TFE3, ROGDI, PPP3R1, DDT, NPLOC4, SLC25A5, MYH10, CD300C, LAT, RNF26, REC8, CDC42SE1, ACTN1, CTSS, EHMT2, CLN6, LONP1, CD244, ZNF576, SLC9A3, POFUT4, MATR3, ST6GALNAC2, STX10, SLC8B1, PRPF6, MERTK, DNASE1L1, RPS2, AK2, SLC2A9, ANP32B, SF3A1, SLC35A1, BZW1, SIDT2, PODXL2, CD300LB, RORB, MNS1, SMG9, MSRB2, SEMA6B, NEK2, CYS1, PNRC1, AP5M1, MAP4, MPRIP, SLC36A4, TSPYL2, WDR1, OGT, CNOT12, WDR49, COL23A1, NHSL1, LRRC8D, SLC25A16, AP5B1, PIK3R5, UNC13B, CCDC142, CTNNA1, PRKAR2A, NONO, ELMO1, YTHDC1, RAP2C, OLFML2B, LMO4, KATNB1, TREM1, HLA-DPB1, BAZ1A, KTN1, LARP4, KDM4B, BCL6, NUP85, EIF5A2, MROH6, ZSWIM9, TLN1, SLC25A40, SARS2, NUMA1, CUX2, EIF3G, ZYX, PLXNA1, PSIP1, PIGC, FCER2, NPM1, ACSL1, RYR2, SLC4A7, PDK1, STAM, PLEKHA3, MGST1, TOLLIP, ARPC5, ATP5MG, RASGRP3, STK17A, AGBL5, POLR1B, PLAU, PPIF, PXK, MAP3K12, DUS3L, UGDH, EHD1, TMEM165, PSAT1, TNFSF9, LST1, MLPH, LGALS9, TNFAIP2, PYGO2, MEF2C, PCYOX1L, USP38, ZNF428, BBX, DAAM1, MFN1, KRT222, PLOD1, MS4A7, NELFE, NCAPH2, SKAP2, KCTD20, ATP9A, KCNA3, MOAP1, PRAM1, FBXW4, RREB1, THOC3, ARHGEF3, NPEPPS, OSGEP, CCDC47, FSTL3, LYL1, RPS15A, RRAGC, PNISR, PITPNM1, RPS9, HEXB, WDR44, BICDL1, PSTPIP1, FKRP, PPARGC1A, POMT1, FCHO1, RBFOX2, ANKRD52, DPH3, TP53RK, DDX24, H2AZ2, AQP9, CYB5R3, TPR, ATP6V0A2, ST13, KCNE3, KANSL3, STING1, CXorf38, TULP3, SMARCC2, STT3A, VMA12, STMP1, CIT, PLK3, MBOAT7, JUP, PDCD4, PDPK1, SF3B5, WDR54, BAMBI, ATF7, ANXA8, DDX46, WHAMM, KATNAL2, JADE2, CAMKK2, C19orf38, NADK, DUSP16, NOMO1, NFKBID, NQO1, BAG6, AP1S3, EIF3F, AMD1, APBA2, ALDH6A1, WASF1, TFG, HNRNPA1, ZC3HAV1, ZNF618, RAD21, RFX7, TRAK2, FANCE, CFB, CD68, NOP2, DKC1, KLHL18, YKT6, SFMBT2, CRYBG3, UBA6, RPL36A-HNRNPH2, ESYT1, NCKIPSD, NDUFAF3, LRPAP1, TMEM231, DYNLL1, MGAT4A, NPIPA1, ZNF480, SMYD3, MORC3, B4GALNT3, PARP16, TGOLN2, POLD1, FAM162A, TRPM2, HSPH1, FCN1, FAM168A, THOC5, EDC4, PDP1, TMT1B, KRAS, SPTSSA, CC2D1B, KBTBD11, TK1, DYNC1LI2, BRF2, ZNF282, COQ7, BOP1, SNRNP200, CDCA8, ERMP1, RHOH, TMOD2, CADM1, ATP6V0D1, PHLDB3, BYSL, RPS6KC1, RAB5IF, DBN1, KDM3A, KCTD12, WRAP73, ABCA1, PRKCE, EMC10, HGF, PHF19, MPI, HOOK2, FARP1, UBE2O, EIF5B, HDGFL2, TAX1BP1, ANKRD37, SCFD1, TFDP2, C21orf58, FOSB, ATRN, TMEM127, ARIH2, FGR, TOB1, NCAPD2, TIMM17A, RBM42, MSRB3, SPPL2A, SNRNP48, VEGFA, TPRG1L, AEN, MYO15B, DOT1L, WDR53, AMMECR1L, LRRC8A, ZNF436, CLSPN, PCIF1, ALDH5A1, PEX11B, MTFP1, MYCBP2, CFAP36, RAB39A, SUCO, NOTCH1, RPL36AL, HPD, KIF17, RNF181, MRPL20, DHRS3, SLC2A4RG, RPL8, RBM10, HSDL1, SIRT7, ATP2B1, TOP1, TRMT10A, CBX4, NLRC4, ATXN2, KIF2C, ACAT2, SMARCE1, PANK3, ELFN1, SNAPC3, CAMK2G, HHIPL1, XPO6, ZNF200, RDX, FURIN, ENTPD7, PLEKHA6, CLIP2, FAM135B, OTOF, ZBTB39, OSBPL3, DYM, CD109, DUSP4, RRS1, TMEM87A, DIAPH1, SQSTM1, CLOCK, CD300LF, RAB37, LDLRAD2, TCAF2, ERG28, SPTAN1, PRKCD, H2AC18, TAP2, NOA1, KDELR2, RALA, TCEA1, SH3BGRL3, MBD6, SLC71A2, PCID2, WDR31, NREP, EIF4EBP1, SLC67A1, NCOR2, RPL13A, STK4, C18orf32, TPT1, MLLT6, PHACTR3, METTL23, TRAPPC6B, FGL2, KDM7A, PPCS, VANGL1, NICN1, SIGLEC5, NOSIP, CALU, DDX3X, RSL24D1, AARS1, RSPH9, TNFRSF10D, TPSB2, C15orf40, OAS3, RSKR, CD46, ARHGAP15, YOD1, RPL9, MS4A3, FEM1C, RACGAP1, CCT5, RLIG1, SLC3A2, PPM1M, RAD54L, CDCA7L, AKAP10, NECAP2, AGAP4, ATG5, PRR11, RNASE3, BIN1, FLI1, SERINC2, ANXA2, KLF10, CCNA1, ABRACL, TXNDC9, ZNF419, NDUFB9, SCYL2, ARHGEF18, TNIK, RPL7A, SNTB1, AHRR, HMGCS1, NUP35, PITPNM3, TAF13, MPO, BLVRB, RCCD1, CHD3, CRTAP, SDCBP2, CCNT1, GPR15LG, CHMP5, CCT4, COX5B, ZEB2, ECSIT, FNDC3A, PHGDH, CWC27, AHNAK, CALML4, RPL37, YPEL5, SFXN5, EIF2S3, RPL12, FLVCR2, FOSL1, TOR4A, MSH5, RBM6, VAMP3, SART3, MED15, ARPC4-TTLL3, TIMP2, RNF169, LETMD1, RASA4B, RBM22, TYROBP, NDRG1, SLC6A8, MYOF, PHACTR1, HNRNPDL, PCBP2, PHLPP1, CD86, CHRAC1, ZNF773, ACAD11, ATP6V1C1, MYB, UBC, TIMM23B, PPP2R3B, MTHFD2, FBXO45, NRGN, FASTKD5, SKA2, PLXDC1, SMAP2, TNXB, MFGE8, RCSD1, NDUFS4, DENND1A, SFXN3, MXD1, ANGPT4, ABCA2, KLHL17, RAB33A, LDHA, CMSS1, SORL1, TACC1, AZIN1, RARS2, RICTOR, COQ8A, YPEL1, NFIC, PIK3C2A, SAE1, RPL23A, DEPTOR, EDEM3, FCMR, CSTF2T, MAZ, CDKN1B, UQCRC1, CMTR1, OSBPL11, KIF4A, YWHAE, PON2, PLEKHM1, PPP1R3B, SURF4, TNS3, MAP1LC3B, SPDYE2, SMC2, MECR, ANXA5, HLA-DRB5, PLIN5, PIK3IP1, SLC30A1, SLFN13, PPP6R1, FCGR2A, H6PD, DDIT4, NSA2, RELB, PEAK1, NCOA4, CDK4, CTNNBL1, KLHL36, SHFL, LRRCC1, BBC3, C5AR1, CCDC90B, SAT1, EXOC4, MAP1A, DHRS9, ALG8, ST3GAL4, CTSH, SULT1B1, EIF4B, BCKDK, SUGP2, SLC39A14, PARVG, CWF19L2, TET1, ZDHHC5, NAA20, MAPKAPK2, RAVER1, CEP72, ENO1, MAST1, TCF7, MPV17L2, ATP5MK, SLC29A3, EEF1G, UNKL, MTAP, COX7C, MTHFD1L, MXD4, HLA-DRB1, RNASE1, TONSL, LRP10, B2M, KIF15, FCAR, BTF3L4, MRPS22, MRPL36, TYW3, ADNP, C3orf38, MRPL10, CFL2, ATM, LIG1, CMPK2, CRELD2, DPCD, SIGLEC14, HUWE1, MSMO1, SDC4, PHIP, WASHC4, ENDOD1, EDEM2, ADIPOR1, PMM2, S100A6, ZNF512, PER1, TKFC, C1orf21, TRIB3, PFKFB2, ATF7IP, FYCO1, MYADM, USP35, SAMSN1, CDT1, STAT6, UBE2F, S1PR4, H2BC12, SPTBN1, SRRM2, CD300E, RFX8, MIF, CPSF1, SIRPA, NR5A2, DHCR24, ZMYM3, CCNG1, PHF10, NKAP, PRDX5, FOXO3, HSPA1B, RRM2, USP18, PUM1, AP2B1, MPZ, SPTLC2, SLC25A44, COXFA4, NPTN, RGS18, ZDHHC3, DDX60, NHLRC3, UBIAD1, SHISA5, DDIT3, TIMCC, PAM16, PXN, CSTB, PAFAH2, CNOT11, TIMM23, ENC1, PSCA, MRPS6, HECW1, RPL27A, ARHGAP17, HMG20A, SLC17A5, PREX1, LSS, RNASE2, SCML1, ZNF395, PGD, MAT2A, PRDM2, AIF1, ORC1, PCLAF, MINPP1, RRN3, CMC2, AOC1, KDM5B, PPP2CA, SEC16B, PRPF8, LAMP2, FAM204A, DNAAF2, ANPEP, MRAS, TANK, ECE1, DENND1C, EXOC3, SCAMP1, CRLF2, TMEM138, DAZAP1, BCKDHA, FAM135A, ARL8A, PRMT6, COMMD3, NOMO3, SPATA2, DICER1, DOCK9, NRG4, MLLT1, SEMA4B, UBR5, MLKL, CENPU, SLC38A2, CAPN3, SDK1, SDHAF3, SCAF1, PARP10, MTA1, CCNJ, UBLCP1, PPP1R27, KIF26B, HSPA6, ATF4, TIMM44, ZFYVE16, MLST8, CD93, FCER1G, MS4A14, PDAP1, ZWINT, RUSF1, ST3GAL6, AFDN, SPP1, NDUFA5, STX3, OSTM1, CCSER2, BIN2, NIPAL3, DCPH1, LNPK, SPEN, PHTF1, COPS6, NRP1, HMGA1, SIGLEC12, ARF4, BLVRA, RPL41, LIMK1, RARS1, STRBP, VPS18, RALY, PNRC2, RENBP, RFC1, MCM5, SGPL1, CDPF1, CREBBP, SMARCC1, SNUPN, SLPI, TMED10, HOXA13, SLC5A2, ATF6B, CAMSAP2, SLFN5, INTS14, XTBD1, SNRK, RAD51D, PRUNE2, CHI3L1, PHTF2, TBC1D2, SSH3, UBA7, KLC2, TRIM21, FBXL16, SLC25A20, EPB41, EIF3A, AKNA, PKD1, C11orf24, CDYL2, IRAG2, PDCD10, CBS, MRPL53, SMC3, HAUS4, SMAD3, RAMAC, CFP, PIGK, ATXN2L, MT1G, ODC1, SLC12A7, HIC1, NBAS, C9orf72, CCL3, PEBP1, PSME2, COLGALT1, MID1IP1, ZNF318, RUNDC1, MEF2D, SNN, CDKN2C, FKBP5, YEATS2, SLAIN2, TCF12, ELK3, CLSTN1, TAGAP, TENT5A, MYEOV, ABHD3, RNF19A, RHOQ, PEA15, FOXP4, MKI67, FTH1, TRIM14, UQCR10, MTR, FUT7, LIMD1, SDF4, SERPINE2, MMD, NLRP3, CD101, CEP250, MSRB1, AFF2, NLRP12, COMMD5, VILL, ETS2, CEP57, LARS1, SIGLEC1, SEC23B, CDR2, FGFR1, TDRD7, FUBP1, TMEM129, DARS1, PKNOX2, ATXN7L3B, NAA50, IFT70A, AKAP8L, COA7, SYTL1, DNHD1, SMARCD1, ZNF503, SELENOI, COPS7B, MFSD2A, TRAPPC14, SP1, SYK, MTHFS, ZMPSTE24, MCTP2, USP14, FTL, SMARCA2, PRPF19, ME3, PPP2R5D, M6PR, NARF, UBE4B, STOM, RGS3, PLXNC1, TMEM209, PRX, MDM2, RNF11, RPL15, BBS10, MOB1A, AP3D1, DNAI4, DNASE1, CTSD, ZNF687, KCP, BIVM-ERCC5, RECQL5, FCGR3A, DHX38, TRIM71, RTCA, LGALS3, COL9A2, SIAH2, ASF1A, CCNYL1, MRM2, MCM7, ZBTB47, DNAJB6, ARL1, TPCN2, SMOX, SRPK2, CACNA2D4, WIPF2, CCND2, MGST2, ACBD6, MSANTD4, CASK, MED25, BCL2L11, CDHR4, TMEM245, ADAR, SH3TC1, CYTH4, DNAJC5, KLHL15, RBFA, R3HDM2, RAD50, AATF, KIAA1586, FAM219A, COMMD3-BMI1, SNX11, ELMO3, LSM14B, VGLL4, MVP, SREK1, FBXO28, FBXO10, DDX60L, AKIRIN1, VWF, CSTA, KHSRP, EIF3L, ZSWIM8, FKBP4, CAND1, PDE9A, PPARD, CEP68, PLP2, CR1L, SLC22A5, SRGN, CARS1, P2RY6, RFXAP, RIMBP3, PES1, CRNKL1, SNTB2, ANKRD13D, ANAPC4, PER2, MTF1, C1GALT1C1, QSOX1, MYDGF, RGL4, SLCO2B1, SLC6A12, COASY, ZNF197, AK4, MLLT11, ADA2, HSPBP1, ZFP36L1, XRRA1, ATP13A2, NFATC2IP, ZWILCH, CNOT1, SUPT5H, LAMP1, CXCR2, BMF, BARX1, EIF4H, OGA, RER1, NCS1, EEF1A1, MED13L, ST20-MTHFS, MSN, MAST3, ZBTB12, SLC35F5, MYO1F, INTS13, SLC14A2, TRMT11, NFKBIE, TRPV2, TUG1, C2CD2L, ADM, EEF2, MT2A, WIPI1, MDC1, CCL7, KIR3DL2, PTDSS1, CPEB2, PLCB2, PARP1, ANXA11, CILP2, WDR82, VSIG4, CHORDC1, CDK18, OSM, CTR9, NRF1, ERO1A, PGM1, TP73, RSF1, PPA1, RPS19, PHACTR2, TLCD3A, NABP1, NOB1, IQCN, RAP1B, RCBTB2, UCP2, AGO1, IFT38, XBP1, ASAH1, CARNMT1, KLHL30, BAX, CSF3R, SDSL, ATP13A3, RNF44, CD82, CAST, ACSS2, F13A1, TJP2, PARP9, TPI1, CPT1B, ZBTB48, ELP3, RHEBL1, TAOK3, P2RY2, NUCLEOLIN, HSP90AB1, DCAF12, SLC45A4, ZNRF1, TIGAR, PNCK, C2, HM13, ALKBH5, LZTFL1, HACD3, SDS, PTPA, POLR2J3, RNASEH2A, HSPA13, PTDSS2, NMNAT3, PCYT1A, RPL29, PPME1, FBL, C6orf47, PIK3R3, MOSPD2, RIOX2, SYNE3, MACROD1, NIPA2, SMCR8, KHDRBS1, SGK3, PHC2, RPS25, DNAJC7, MMP15, SIGLEC7, SRSF7, RGS19, CAPG, YTHDF1, SRSF4, ZC3H12D, ADISSP, SLC2A1, RHOU, RPL31, UQCRH, PPP1R21, ADGRE1, CS, UBA2, SMIM3, HELZ2, WDR48, SMG6, PHF21A, P4HA1, RNF20, DDX18, RABEPK, PPP6R3, RPS17, NCF2, WDTC1, NOL7, DNAH10, TNF, OLFML3, RPS6, SC5D, PAK1, TIMELESS, RPL21, ZNF438, ZCRB1, VPS72, CHAC1, CPOX, EIF3I, PREPL, HNRNPAB, CD300A, PTPN2, MTMR4, CD63, METAP2, ADCY4, ANKRD46, CDC42EP3, ANXA8L1, RPL10, LRG1, CNOT8, ANKRD40, COX7A2, CD52, CPT1A, MEIS3, SLC22A4, RUNX2, FAM168B, YRDC, TNNT1, ALG11, KIR2DL3, CLEC5A, NOTCH2, CRACR2B, APOBR, SV2B, DLGAP3, MAPT, UQCC5, CHD4, HFE, MPP7, LACC1, ADD1, UBA3, KLHL21, PRAME, URB2, NOL8, B3GNT8, MDFI, CHMP2B, DELE1, UPK3BL1, MAP3K6, MGLL, PAICS, CYTH3, CNP, TTC7A, FAR2, EMD, LYZ, ATMIN, CHD2, KLHL5, TUBA1A, NUP188, MIDEAS, HSD17B4, HYAL2, CDC25A, PLEC, NR1D2, SP100, MMP24OS, PPIL2, STAR, ZNF12, SH3BP5, TOR1A, PIMREG, P2RX7, PNN, HNRNPU, FUCA1, CDK6, HNRNPK, SIN3A, ALDOC, DNAH1, TARS1, MCM2, KCNAB3, MED12, TIFA, VWA5A, SLC25A6, MYL12A, RPL23, TRIM35, CSF1R, MAPKAPK5, NOAZFP, FMNL3, TIFAB, RRM2B, RNF113A, ATP6V0D2, TSPYL1, TRIT1, CHAF1A, RPL28, ARL4C, RPS18, LATS2, DCUN1D3, TASL, APOLD1, TIMMDC1, SPATA12, NPRL3, MRNIP, PLK1, EIF1, COL7A1, RPL3, DNAJA1, S100A8, LRRC58, ASB2, FOXK1, LYSET, ABTB2, HLCS, EEF1D, CPT1C, PNP, SART1, COL4A2, MMP14, TUBGCP4, LILRA2, POLR2J2, MMS19, CTH, CENPF, NCF1, HNRNPA3, LIG4, ASB1, APMAP, HK3, SRPK1, LHX6, PCM1, FBXL17, LETM1, OGDH, SH3PXD2A, CALCOCO1, RPAP1, RPSA, TALDO1, PLXND1, RPL26, RPS5, PTBP1, EIF3C, HMOX1, PTAFR, BLOC1S2, KSR1, NOMO2, NDST3, PFKFB4, PIK3R2, B4GALT5, HPCAL1, CCL3L3, KLF13, RAB4B, CMIP, TLN2, ZRSR2, KIFC2, SLC7A7, CCDC9, TBK1, NAV2, BCAS3, SLC15A3, ERLIN1, SF3B1, JDP2, CACNA2D3, CDYL, NACA, COLQ, MTMR11, PCNT, RAB29, CD47, APAF1, PIGT, NOC2L, APEX1, SH3RF3, MAPK1, TDG, CKAP5, TOR1B, MAGED1, EIF3D, MOB3A, PPP2R1B, RNF187, RRP36, TYMP, HNRNPH1, PNO1, SEC61G, MAP4K4, DLEU7, PDIA6, CYBB, PEAK3, TERT, SLC12A9, EP400, RPL7, SOCS4, CD48, MICAL1, YPEL2, NEU1, CCNI, LARP1, SERPINE1, SFT2D2, UTRN, RPS3, VKORC1L1, PPP4R1, FIBP, TUFM, LTBP1, TMEM59, SLC15A4, TPX2, CBLL1, ARL6IP4, BRD4, HIGD1A, SNAPC1, RPL19, MEGF9, TRRAP, CXCR3, UHMK1, ZNF638, SLC39A11, CHLSN, CASP1, MST1, PRKAR1B, SLC7A1, MCM6, HERC6, LTA4H, CAMP, RBBP6, SACM1L, LIMK2, SHMT2, OAS1, CMTM6, TMEM167A, KIF20A, EEPD1, CAPN2, RPLP2, MCL1, NAT10, CDC26, HDAC5, PIM3, MANBA, SMPD1, SLC1A5, CELSR2, PLEKHG3, PPDPF, TMEM9B, LUC7L3, RPL36A, CYFIP2, RPL7L1, FCGR1A, RAB1A, POMP, BHLHE40, LPAR2, SSR3, LAMP5, SAMD9L, ZHX2, NAIP, ATF5, C1RL, NIP7, AP1G2, TGIF2-RAB5IF, TOMM20, CLPX, TCTA, PRRC2A, MPPE1, NDST1, ACIN1, TMBIM6, PAFAH1B2, EMILIN2, TUSC2, SMIM12, EIF4E2, SF3A3, COMMD7, EIF3CL, BST1, DOK2, PTPRN2, CARHSP1, PLSCR1, P4HB, TSLIG1, C11orf21, ALPK1, UBE3C, UTP14C, H2AC19, TIMM10B, PLEKHA8, NTNG2, RNF175, CCDC91, RPS3A, DNAJB11, S100A4, JCAD, AMER1, PRDX6, PRKAA1, DDX41, KIAA1191, PDCD6, CCL2, CHKB, RNF126, CYP4V2, TBC1D10C, ZNF117, OXSR1, SMC1A, BNIP3L, DVL2, CALCOCO2, APPBP2, KCTD21, SDHB, RPS8, MBTPS1, CEP350, RPL6, DUSP3, EIF3H, RPL13, RFX1, ARL8B, RASSF4, COQ10A, YARS1, LRRFIP1, PPARGC1B, C1orf162, UTP4, TWSG1, C8G, NUF2, HMGB2, PLEK, MYO18A, KIR2DL4, ASCC3, HSH2D, CELSR3, PDPR, SDHA, SRXN1, MKRN1, MCEMP1, LRP8, PORCN, NECTIN1, APOL6, RPL30, HNRNPA0, CD84, TNFSF4, TTC39C, TCIRG1, SAC3D1, PFAS, LSP1, TOMM6, SIRAL2, C3, APP, CYP46A1, CYBRD1, PHLPP2, RUNX1, STAT5B, BATF, RPE, TSC22D3, SRSF3, UBXN1, AP4E1, NSRP1, RABL6, LGALS8, EGR1, FYN, CACUL1, SREBF1, CIRBP, YIPF6, PRRT4, MKNK2, UBL5, SLC2A5, APLP2, RPL11, EAPP, HOMER3, SUCNR1, EPRS1, HLA-DRA, PATL1, PICALM, TNPO3, SMARCD2, MOB4, DHFR, MYC, CCNE2, HLA-B, LIPA, ARHGEF10L, CLEC12A, STAT1, RTL8C, CMTM3, RSL1D1, DDX10, RNF220, UBE4A, UTP15, CARS2, CLMB, SPCS3, SLC31A2, PHF20, COQ10B, NUP42, MR1, SYTL3, SF3B2, HEBP1, DYNC1H1, RNF41, TRIM36, FAP, ADGRB1, SNX10, TBC1D2B, DGUOK, SAMD1, PPP2R1A, TMEM268, CLK1, DEPDC1B, ADRB2, CTDNEP1, RERE, DPYSL2, ARID3A, UGCG, HNRNPUL1, TTLL3, STK10, TICRR, ALKBH7, CCAR2, KCND1, TNKS, KDELR1, TIAM1, ANXA2R, PARP14, RSRP1, BCL2A1, PSAP, ENTPD4, TSPOAP1, CYB561A3, ANKLE2, FZD2, NCALD, SIRAL1, HINT1, PCSK7, PHACTR4, RPL32, AKAP7, KAT8, CCDC88B, LGALS1, DCTN1, ATP5F1B, MNDA, HSF4, CXCR4, TNIP1, AOPEP, CDKN1A, HTATIP2, MAN2C1, MTIF2, PCK2, SCO2, MAP3K11, DNMT1, CLTA, EIF2S2, USP46, DNASE2, CASP8, FDPS, SSH1, CSNK1E, RANGAP1, FOXN3, ADAM9, FZD5, OPA3, CR1, PDXK, TRAF3IP3, LPXN, THRAP3, BAG5, MRPL1, CLDN4, LMNB1, DNAJC12, MRPL48, ETF1, CLK2, EPDR1, MRPL50, CNBP, AKT3, ASS1, U2SURP, ARHGAP11A, BLCAP, PGK1, FAXDC2, STYXL1, TRIM22, OAS2, FMNL1, FASTKD2, SSRP1, KIF3B, RPTOR, HIP1, CLDN15, NNT, SCRN2, CHMP2A, RALBP1, OTULIN, CCNE1, DNMT3A, NUP210, SFXN2, MARS2, FOS, PLB1, FAM111A, ZBED3, SMARCB1, ATG16L1, CX3CR1, RNASE6, TNFRSF21, RAB3GAP1, PRKDC, BAK1, SYAP1, CLEC11A, PLEKHA4, NRM, NCBP2, RASGRF1, SRSF6, ATXN7, SCAF11, AVL9, USP44, MVD, RRBP1, ZFYVE26, ARHGAP11B, MANF, MED9, DUSP22, PIK3CG, PLCL1, MED29, HNRNPR, PDE12, YWHAH, XAB2, APOM, CD74, MYH9, PROSER2, HEXA, PPBP, CABIN1, PHLDA1, F2R, CACNA1E, FYB1, KLF9, PRKRIP1, SOCS3, MICOS13, TCERG1, THBS4, CHCHD6, NACC2, RAB18, WDR19, MIMS1, DPP3, FAF1, KMT2E, CD83, CLDN12, PTCH1, SLC1A4, MAPRE1, NFIL3, PADI2, HGSNAT, SMCO4, BAIAP2, KDM1A, UQCC4, PLEKHO2, SLC35F2, FAAP20, RPRD2, SLC7A5, FYRD1, ARID1B, PDCD6IP, BHLHE41, SPATC1, ZC3H13, SF3A2, TOP2A, RABEP1, ACADM, CTPS1, SKP1, STK35, ECI1, OCIAD1, VSIR, PBXIP1, U2AF2, CTSG, TCOF1, STEAP3, TLR4, MAD2L2, MYLIP, SOD2, MAGED2, CASC3, ADPGK, POU2F1, ABCA7, ZUP1, RPL4, RPL5, SIRPB1, WARS1, MGAM, BTAF1, CREB3L3, TSPAN32, AZU1, MYO10, NCOA6, CCDC12, FAM234B, TNS1, CDC25B, PHF6, SEL1L3, EPHB2, ANKZF1, ALDH3B1, CAPN10, SESN2, LIN7C, ALDH4A1, SORCS2, C3AR1, SUN2, NCDN, HYAL3, CCNB1, SEMA4D, DNAJC2, SNRPA, ULBP1, CD53, RAD23A, NXPE3, CCL23, S100A9, SMS, NFYC, MMP19, RLF, HMGN2, MTRFR, CCT3, MICALL2, SLC25A23, SLCO4C1, ARSD, FAM91A1, FRY, TPD52L2, RPS24, CCPG1, TRAM1, PLAGL2, LFNG, RPS27L, DDTL, RPS6KA4, SPAG5, S100A11, SLC7A11, MRPL24, KCTD3, RFX2, ZCCHC24, TPSAB1, ATP6V0E1, SPDYE2B, POLL, CA5B, CPNE1, NCF4, CCDC61, HPRT1, NOP14, UQCC6, SPOPL, AACS, WDR59, PCYT2, DDI2, UBASH3B, EZR, SOCS1, BMI1, CFDP1, MRPS23, METTL9, TMSB4X, HSPA1L, CCND3, SCPEP1, SRSF1, RIT1, AHR, TENM4, SLC36A1, ZGPAT, CNTRL, RBM33, CEP55, TTL, MARF1, RBMS1, RBM25, ACOX2, TM7SF2, RNF40, MAP2K5, PDE4B, KIR3DL1, TXN, RIMS3, TUBB, MRPL18, HK2, AJUBA, OCRL, FAM120A, ZBTB40, UFSP2, THEMIS2, DEGS1, MFSD1, SRSF8, LRP3, MAF1, PINLYP, AMPD2, TOR3A, PLEKHB2, MDH1, FBXO16, ASNS, RASA3, USE1, TRAP1, PROSER3, YJU2, FLNB, HERPUD1, HPSE, EIF2AK2, WDFY2, SPN, FKBP11, LAP3, NT5DC2, S100B, COP1, ARHGEF2, DPYD, WDR37, RAD51AP1, TSPAN2, ERCC5, ASXL2, MTHFD1, UBE2L6, CDA, MRTFA, LHFPL5, DTD1, PLAC8, NPIPA8, CCL3L1, AQR, HILPDA, NF2, RHBDL1, UPP1, JUNB, FCGRT, NPIPB4, COPS7A, PRKAG1, OAT, XPC, ETV5, RDH5, MICOS10-NBL1, FAM107B, CHUK, PAG1, TSLIG3A, PDLIM2, EBF1, TRAF4, TP53INP2, DNAH11, KAT7, PHF3, NPB, TCHP, HSPA1A, TTI2, CYTH1, FPR2, NSD2, RNMT, MTO1, TUBE1, CIZ1, CLDND1, ATP6V1A, HLA-E, TXNRD1, ATP8B3, PRTN3, SEC63, THBD, TOP1MT, TPCN1, CCNA2, EIF4A1, BAZ2A, EIF4EBP2, BEST1, CAB39L, B4GALT1, ST3GAL3, ALDOA, MIA3, EPN1, PCNA, C5AR2, ANO8, DDA1, PPM1G, LARS2, ORAI2, HNRNPUL2, NFE2, EGLN2, BTBD2, KIAA0319L, ZDHHC12, RAB27B, OPRL1, CAD, POU2F2, SATB2, TCF3, WASF2, LEO1, NR3C1, PGAM1, STX6, ARPC3, BNIP3, CHPF2, MRPS18A, TMEM250, RPLP0, CIRSR, TMCO6, NAT9, PABPC1, SMARCA4, VKORC1, MAFB, FABP6, DNTTIP2, NGRN, BCL2L1, CEACAM6, CAT, C8orf33, MCM4, RP2, STXBP5, UMPS, SCYL3, ARID1A, RPL10A, LRRC45, DDX54, LLPH, UBE2K, BTBD7, DDX5, ATP6V0B, ADORA3, ANAPC13, ABHD4, MARCO, LSM1, ANP32A, NAPG, ARHGAP1, MRPS9, MGAT4B, ANKRD11, CLEC2B, SLC2A3, TRIM28, NIPAL2, HIRIP3, STAT2, PPP1R18, RSBN1, CGNL1, ELFN2, RASSF2, ATP8B4, PLA2G4A, SLA, AGPAT3, CENPC, GOLM2, MACO1, CERS5, USP39, STK24, EIF5, EEF1B2, SDF2L1, AKR1A1, ZNF236, KLHL12, CXXC1, SLC25A1, TGFBR1, TMEM167B, MRPL49, POLR1H, ARSB, S100A13, ZNF385A, FBXL8, CYCS, NSDHL, OASL, ZFP91, RPL36, MXRA7, RUVBL2, SLC66A1, ZSWIM7, PLPPR3, DLX1, SPDYE8, TFEC, PIM1, CCDC121, PCDHGB2, PIGW, SASH3, DYNLL2, BTN3A3, RPS16, TWF1, ZNF35, CNPY2, NIBAN1, CHPF, EFNA3, EGLN1, MACF1, CCDC112, NPC1, HSPA8, SAMHD1, HSPG2, E2F3, CBX6, TNFSF14, SAR1A, SLC25A17, SCARB1, CORO2A, MXRA8, ZNF292, CPD, FGGY, WDR45B, LPGAT1, SH3PXD2B, TP53I11, CENPH, FCGR2B, NTRK3, TRHDE, KANSL1, XRCC5, PITPNC1, ADA, SRP14, PRICKLE4, MTMR6, CD2BP2, ABHD14B, PTPRA, DOCK8, H1-0, FAM117A, NCAPH, NEDD9, DNAJA2, AK5, DHX58, TRIM16
Column: 41467_2018_8076_MOESM5_ESM.xlsx-all-Supplementary_Data_2_Differentially_expressed_genes_between_shRBM25_and_shScr_transduced_U937_cells
Caption: In order to gain mechanistic insights into RBM**2**  Supplementary Data 2

Paper: PMC6329799 (part 1 of 2)
